Paper: PMC10205078 (part 2 of 2)
Source: Rummagene, which extracts columns of genes from supplementary tables. Genes are given as human symbols even where the study used another organism, and not in the table's order.

Column: mmc2.xlsx-Fig_S4A_left-Gene_names
Caption: were unknown as ADPr interactors, including ALYREF/THOC4 and SIRT6 (Figures 4B, S4A, and S4B; **Table S1**)  Table S1. MaxQuant output tables, related to Figures 4 and 5
Genes (1678): A2ML1, AATF, ABCD3, ABCF1, ABCF2, ABI1, ABLIM1, ABRAXAS1, ACAT1, ACIN1, ACOT9, ACP1, ACSL3, ACTB, ACTG1, ACTL6A, ACTN1, ACTN4, ACTR2, ACTR3, ACTR5, ACTR8, ADAR, ADD1, ADNP, ADNP2, AEBP1, AFG2A, AFG2B, AFG3L2, AGFG1, AGK, AGPS, AHCTF1, AHDC1, AHNAK, AHSA1, AIFM1, AIFM2, AKAP17A, AKAP8, AKAP8L, AKAP9, ALB, ALDH18A1, ALYREF, AMOT, AMOTL1, AMPH, ANAPC1, ANAPC5, ANAPC7, ANKRD11, ANLN, ANO7, ANXA1, AP1M1, AP2A1, AP2M1, AP3D1, APOB, APOOL, AQR, ARG1, ARGLU1, ARHGEF12, ARHGEF15, ARHGEF2, ARHGEF39, ARHGEF40, ARID1A, ARID1B, ARID2, ARL6IP4, ARMCX1, ARMCX2, ARMCX3, ARPC3, ARVCF, ASF1A, ASH1L, ASH2L, ASPH, ASPM, ATAD1, ATAD2, ATAD3A, ATAD3B, ATAD5, ATP2A2, ATP5F1A, ATP5F1B, ATP5F1C, ATP5MK, ATP5PO, AUP1, AURKB, AZGP1, BABAM1, BAG2, BARD1, BAZ1A, BAZ1B, BAZ2A, BAZ2B, BBX, BCAS2, BCL7A, BCL7B, BCL7C, BCLAF1, BEND3, BEND7, BLM, BLMH, BMS1, BNC2, BOP1, BPTF, BRAT1, BRCA1, BRD1, BRD7, BRD8, BRD9, BRIX1, BRMS1, BRPF1, BRPF3, BUB3, BUD13, BUD31, C12orf43, C18orf21, C1QBP, C1orf226, C1orf35, CAAP1, CABIN1, CACTIN, CALD1, CALML5, CALU, CAPN1, CAPRIN1, CAPZA1, CAPZB, CASP14, CASP8AP2, CAT, CAV1, CAVIN1, CAVIN2, CBFB, CBX3, CBX5, CBX8, CBY1, CCAR1, CCAR2, CCDC12, CCDC137, CCDC47, CCDC59, CCDC86, CCN1, CCT2, CCT3, CCT5, CD44, CDC16, CDC23, CDC27, CDC40, CDC42BPA, CDC42EP1, CDC42EP4, CDC42SE2, CDC5L, CDC6, CDC73, CDCA2, CDCA7L, CDCA8, CDH2, CDIN1, CDK12, CDK2AP1, CDK5RAP1, CDK9, CDKN2AIP, CDSN, CEBPZ, CENPB, CENPC, CENPF, CENPV, CEP89, CEPT1, CETN2, CETN3, CFL1, CGN, CHAF1A, CHAF1B, CHAMP1, CHCHD3, CHD1, CHD1L, CHD2, CHD3, CHD4, CHD6, CHD7, CHD8, CHD9, CHERP, CHPF, CHTOP, CIRBP, CIRSR, CKAP4, CLPX, CLTC, CLU, CMAS, CNBP, CNN1, CNN2, CNN3, CNOT12, CNP, COIL, COL17A1, COL1A1, COL3A1, COPB1, COQ8B, COX20, COXFA4, CPSF1, CPSF2, CPSF3, CPSF4, CPSF6, CPSF7, CRCT1, CRIPT, CRNKL1, CSRP1, CSRP2, CSTA, CTCF, CTNNA1, CTNNA2, CTNNB1, CTNND1, CTSD, CTSH, CTTN, CWC15, CWC22, CWC25, CXXC1, DAAM2, DAB2, DAP3, DARS1, DAXX, DBN1, DCAF11, DCAF13, DCAF7, DCD, DDOST, DDX1, DDX10, DDX17, DDX18, DDX20, DDX21, DDX23, DDX24, DDX27, DDX31, DDX41, DDX42, DDX46, DDX47, DDX49, DDX5, DDX50, DDX51, DDX52, DDX54, DDX55, DDX56, DDX60L, DEK, DENND2B, DERL1, DHCR7, DHRS2, DHRS7B, DHX15, DHX30, DHX33, DHX35, DHX37, DHX38, DHX9, DIDO1, DIMT1, DIS3, DKC1, DLG5, DLGAP5, DMAP1, DMXL1, DNAJA1, DNAJA2, DNAJB11, DNAJB12, DNAJC21, DNAJC9, DNMT3B, DNTTIP1, DNTTIP2, DPF2, DPM1, DPPA5, DPY30, DSC1, DSC3, DSG1, DSP, DST, DTX2, DTX3L, DUSP11, DYNC1H1, DYNC1I2, DYNC1LI1, DZIP1, E2F6, EBF1, EBNA1BP2, ECM1, EED, EEF1D, EEF1G, EEF2, EFTUD2, EGR1, EHD1, EHD4, EHMT1, EHMT2, EIF2B4, EIF2S1, EIF4A3, EIF4G1, EIF5B, EIF6, ELAVL1, ELL, ELOA, ELOB, ELOC, ELOVL1, ELOVL5, EMD, ENAH, ENO1, ENY2, EP400, EPB41, EPB41L2, EPB41L3, EPB41L4B, EPB41L5, EPC1, EPC2, EPPK1, ERAL1, ERBIN, ERC1, ERCC2, ERCC3, ERCC4, ERCC6L, ERH, ESCO2, ESF1, ESYT2, ETS1, EWSR1, EXD2, EXOC1, EXOC2, EXOC3, EXOC4, EXOSC10, EXOSC2, EXOSC3, EXOSC4, EXOSC5, EXOSC6, EXOSC7, EXOSC9, EZH2, EZHIP, F5, FABP5, FADS2, FAF2, FAHD1, FAM111A, FAM111B, FAM184B, FAM76B, FANCD2, FANCI, FAR1, FARP1, FARP2, FARSA, FASTKD5, FAU, FBL, FBN2, FBXO11, FCF1, FECH, FEN1, FHL2, FIP1L1, FLG, FLG2, FLII, FLNA, FLNB, FLNC, FLOT1, FLOT2, FMNL3, FN1, FNBP4, FRMD6, FRYL, FTSJ3, FUBP1, FUBP3, FUS, FXR1, FYRD1, FYTTD1, G3BP1, GAPDH, GAR1, GATAD1, GATAD2A, GATAD2B, GCDH, GEMIN4, GFPT1, GGCT, GLE1, GLI2, GLI3, GLYR1, GNA12, GNAS, GNG2, GNL2, GNL3, GNL3L, GPATCH1, GPATCH4, GPATCH8, GPX8, GRSF1, GRWD1, GSDMA, GSN, GSTP1, GTF2H1, GTF2H3, GTF2H4, GTF3C1, GTF3C2, GTF3C3, GTF3C4, GTF3C5, GTPBP2, GTPBP4, GZF1, H1-0, H1-1, H1-10, H1-4, H3C15, H4C1, H6PD, HACD3, HACL2, HADHA, HADHB, HAL, HASPIN, HAX1, HBB, HBS1L, HCFC1, HDAC1, HDAC2, HEATR1, HELLS, HERC2, HIGD1A, HIP1R, HIRA, HJURP, HK1, HLTF, HMGN2, HNRNPA0, HNRNPA2B1, HNRNPA3, HNRNPAB, HNRNPC, HNRNPD, HNRNPDL, HNRNPF, HNRNPH1, HNRNPH2, HNRNPH3, HNRNPK, HNRNPL, HNRNPM, HNRNPR, HNRNPU, HNRNPUL1, HP1BP3, HRNR, HSBP1, HSD17B11, HSD17B12, HSD17B4, HSDL2, HSP90AB1, HSPA12A, HSPA1A, HSPA5, HSPA8, HSPA9, HSPB1, HSPD1, ICE1, IFI16, IGHMBP2, IK, ILF2, ILF3, ILK, IMMT, IMP3, IMP4, INCENP, ING1, ING2, ING3, ING4, ING5, INO80, INO80C, INO80D, INO80E, INTS1, INTS12, INTS2, INTS3, INTS4, INTS5, INTS6, INTS6L, INTS7, IQGAP1, IQGAP3, ISY1, ITCH, ITGA4, ITIH2, ITPRID2, ITSN2, IWS1, JAK1, JRKL, JUP, KANK2, KANSL1, KANSL2, KANSL3, KAT5, KAT6B, KAT7, KDM1A, KDM5A, KDM5B, KEAP1, KHDRBS1, KHDRBS3, KIAA1217, KIAA1671, KIDINS220, KIF14, KIF18A, KIF18B, KIF20A, KIF23, KIF2A, KIF2C, KIF4A, KIFC1, KLF13, KLF5, KMT2A, KNOP1, KNSTRN, KPLCE, KPNA1, KPNA2, KPNB1, KPRP, KRI1, KRR1, KRT1, KRT10, KRT14, KRT16, KRT17, KRT18, KRT2, KRT23, KRT4, KRT5, KRT6A, KRT73, KRT75, KRT77, KRT78, KRT79, KRT8, KRT80, KRT9, KTN1, L3MBTL2, LACTB, LARP4, LARP7, LAS1L, LBR, LCOR, LDHA, LENG8, LGALS1, LGALS7, LIG3, LIMS1, LLPH, LMNA, LMNB1, LMNB2, LMO7, LRRC59, LRRFIP2, LSG1, LSM14B, LSR, LTV1, LUC7L, LUC7L2, LUC7L3, LUZP1, LYAR, MACF1, MACROH2A1, MAD1L1, MAGEB2, MAGED1, MAGED2, MAGI1, MAGOHB, MAK16, MAP1B, MAP4, MAP4K4, MAP7D1, MATR3, MAZ, MBD2, MBD3, MBOAT7, MCM10, MCM3, MCM3AP, MCM4, MCM5, MCM6, MCM7, MCRS1, MCU, MDC1, MDH2, MDK, MDN1, MEAF6, MECP2, MED1, MED10, MED13, MED14, MED16, MED17, MED19, MED20, MED21, MED27, MED30, MED31, MED4, MED6, MED7, MED8, MELK, MEN1, MEPCE, METTL13, MFAP1, MGA, MGAT2, MGST2, MGST3, MICU1, MICU2, MIDEAS, MIS18BP1, MISP, MKI67, MLF2, MLLT10, MMRN2, MNS1, MORF4L1, MOV10, MPHOSPH10, MPHOSPH8, MPND, MPP7, MPRIP, MPV17, MRE11, MRGBP, MRPL10, MRPL11, MRPL14, MRPL15, MRPL16, MRPL24, MRPL28, MRPL47, MRPL54, MRPS12, MRPS14, MRPS15, MRPS16, MRPS17, MRPS18B, MRPS21, MRPS22, MRPS23, MRPS26, MRPS27, MRPS31, MRPS5, MRPS7, MRPS9, MSANTD3, MSH2, MSH3, MSH6, MSI1, MSL2, MT-CO2, MTA2, MTA3, MTCH1, MTCH2, MTDH, MTF2, MTFR1L, MTFR2, MTG1, MTG2, MTHFD1L, MTHFD2, MTNAP1, MTPAP, MTREX, MTX2, MYBBP1A, MYCBP2, MYEF2, MYH10, MYH14, MYH9, MYO18A, MYO18B, MYO1B, MYO1C, MYO1D, MYO5A, MYO6, NAF1, NAP1L1, NAT10, NCAPD2, NCAPD3, NCAPG2, NCBP1, NCCRP1, NCLN, NCOR2, NDC1, NDUFA10, NDUFA11, NDUFA12, NDUFA13, NDUFA8, NDUFA9, NDUFB4, NDUFS1, NDUFS7, NDUFS8, NDUFV1, NEFL, NES, NEXN, NF2, NFIB, NFIC, NFRKB, NFXL1, NGDN, NHP2, NHSL3, NIFK, NIPSNAP1, NKAPD1, NKRF, NKTR, NLE1, NOC2L, NOC3L, NOC4L, NOL10, NOL11, NOL12, NOL6, NOL7, NOL8, NOL9, NOLC1, NOM1, NONO, NOP10, NOP14, NOP16, NOP2, NOP53, NOP56, NOP58, NOP9, NOS1AP, NPAT, NPM1, NPM3, NR2C1, NR2C2, NR2F2, NRDE2, NRF1, NSA2, NSD1, NSD2, NSD3, NSUN2, NTN1, NTPCR, NUAK1, NUCLEOLIN, NUDT21, NUFIP1, NUMA1, NUMB, NUP107, NUP133, NUP153, NUP160, NUP188, NUP205, NUP210L, NUP214, NUP35, NUP50, NUP54, NUP58, NUP62, NUP85, NUP88, NUP93, NUP98, NUSAP1, NVL, OCIAD2, OPA1, ORC1, ORC3, OSBPL3, OSTC, P4HA1, PABPC1, PABPC3, PABPC4, PAF1, PAK1IP1, PALLD, PALM2AKAP2, PALMD, PALS1, PAPOLG, PARD3, PARL, PARP1, PARP12, PARP14, PARP2, PARP9, PARVA, PATZ1, PAXBP1, PBRM1, PCBP1, PCDH12, PCF11, PCID2, PCNA, PDCD11, PDHA1, PDHB, PDLIM2, PDLIM4, PDLIM7, PDS5A, PDS5B, PEAK1, PELP1, PES1, PGAM5, PGAP2, PHB1, PHB2, PHF10, PHF12, PHF19, PHF2, PHF20L1, PHF3, PHF5A, PHF6, PHF8, PHLDB2, PHLDB3, PHRF1, PICALM, PIK3R4, PINX1, PIP, PIP4K2C, PKM, PKP1, PKP2, PKP4, PLCD3, PLEC, PLEKHA5, PLEKHG3, PLK1, PLRG1, PML, PNKD, PNN, PNO1, POF1B, POGZ, POLD3, POLDIP3, POLE, POLR1A, POLR1B, POLR1C, POLR1D, POLR1E, POLR1F, POLR1G, POLR1H, POLR2A, POLR2E, POLR2H, POLR2L, POLRMT, POP1, POP4, PPAN, PPFIBP1, PPHLN1, PPIA, PPIE, PPIG, PPIL1, PPIL3, PPP1CA, PPP1CB, PPP1CC, PPP1R10, PPP1R12A, PPP1R9B, PRC1, PRCC, PRDM10, PRDX1, PRDX2, PRICKLE1, PRKAR2A, PRKCA, PRKDC, PRMT1, PRP4K, PRPF19, PRPF3, PRPF31, PRPF38A, PRPF38B, PRPF4, PRPF40A, PRPF6, PRPF8, PRR11, PRSS3, PSIP1, PSMA3, PSMA5, PSMA6, PSMA7, PSMB2, PSMD3, PSPC1, PTBP1, PTMS, PTPMT1, PTPN1, PTPN13, PTPN2, PTPRK, PUF60, PUM3, PWP1, PWP2, PYCR1, PYCR2, QKI, QSER1, RAB13, RAB18, RAB32, RAB5C, RACGAP1, RACK1, RAD21, RAE1, RAI14, RALY, RAN, RANBP2, RASAL2, RAVER2, RB1, RBBP4, RBBP6, RBBP7, RBM10, RBM14, RBM15, RBM15B, RBM17, RBM19, RBM22, RBM25, RBM28, RBM3, RBM34, RBM39, RBM4, RBM42, RBM5, RBM7, RBM8A, RBMX, RBMX2, RBMXL1, RCC2, RCL1, RCN1, RCN2, RCN3, RCOR1, RCOR3, RECQL, REPIN1, REPS1, REST, REXO4, RFC1, RFC2, RFC3, RFC4, RFC5, RFX1, RHOBTB3, RHOF, RHOG, RIF1, RIMBP2, RING1, RIOK1, RIOX1, RIOX2, RLF, RMDN3, RMND1, RMP64, RNASEH2A, RNF2, RNGTT, RNPS1, RP9, RPF1, RPF2, RPL10, RPL10A, RPL11, RPL12, RPL13, RPL14, RPL15, RPL17, RPL18, RPL18A, RPL19, RPL21, RPL22, RPL22L1, RPL23, RPL23A, RPL24, RPL27, RPL27A, RPL28, RPL29, RPL3, RPL30, RPL31, RPL32, RPL34, RPL35, RPL35A, RPL36, RPL37A, RPL38, RPL4, RPL5, RPL6, RPL7, RPL7A, RPL7L1, RPL8, RPL9, RPLP1, RPLP2, RPN1, RPN2, RPP30, RPP38, RPS11, RPS13, RPS14, RPS15, RPS15A, RPS16, RPS18, RPS19, RPS19BP1, RPS2, RPS20, RPS23, RPS24, RPS25, RPS27, RPS27A, RPS27L, RPS28, RPS3, RPS3A, RPS4X, RPS5, RPS6, RPS7, RPS8, RPS9, RRAS, RRAS2, RRBP1, RREB1, RRP1, RRP12, RRP15, RRP1B, RRP36, RRP7A, RRP8, RRP9, RRS1, RSBN1, RSBN1L, RSL1D1, RSL24D1, RSPRY1, RSRC1, RSRC2, RTCB, RTRAF, RUNX1, RUVBL1, RUVBL2, S100A14, S100A8, S100A9, S100P, SACK1H, SAMM50, SAP130, SAP18, SAP30BP, SARNP, SART1, SCAF1, SCAF11, SCARA5, SCD, SCRIB, SDAD1, SDF2, SDF2L1, SEC13, SEC14L3, SEC16A, SEC61A1, SEC61A2, SEC61B, SENP1, SENP3, SENP5, SERBP1, SERPINB12, SERPINH1, SETD2, SETD5, SETX, SF1, SF3A1, SF3A2, SF3A3, SF3B1, SF3B2, SF3B3, SF3B4, SF3B6, SFPQ, SFRP1, SFXN1, SFXN3, SFXN4, SGF29, SGO1, SGO2, SGPL1, SH3BP4, SIK2, SIN3A, SIN3B, SINHCAF, SIPA1, SIPA1L1, SIRT6, SIRT7, SLC16A1, SLC25A1, SLC25A11, SLC25A12, SLC25A13, SLC25A15, SLC25A19, SLC25A3, SLC25A4, SLC25A5, SLC25A6, SLC2A1, SLC2A12, SLC35E1, SLC39A7, SLTM, SLU7, SLX4, SLX9, SMARCA1, SMARCA2, SMARCA4, SMARCA5, SMARCAD1, SMARCB1, SMARCC1, SMARCC2, SMARCD1, SMARCD2, SMARCD3, SMARCE1, SMC1A, SMC2, SMC3, SMC5, SMC6, SMN1, SMPD4, SMTN, SNRNP200, SNRNP27, SNRNP40, SNRNP70, SNRPA, SNRPA1, SNRPB2, SNRPC, SNRPD1, SNRPD2, SNRPD3, SNRPE, SNRPF, SNTB2, SNU13, SNW1, SOAT1, SON, SOS2, SP1, SP110, SP2, SP3, SP4, SPAG5, SPANXB1, SPEN, SPOUT1, SPTAN1, SPTBN1, SPTLC1, SRCAP, SREK1, SREK1IP1, SRP14, SRP68, SRP72, SRP9, SRPK1, SRPRB, SRRM1, SRRM2, SRSF1, SRSF10, SRSF11, SRSF3, SRSF5, SRSF6, SRSF7, SRSF8, SRSF9, SSR1, SSR3, SSR4, STAG2, STAT1, STAU1, STAU2, STT3A, STT3B, SUDS3, SUGP2, SUN1, SUN2, SUPT20H, SUPT7L, SURF6, SUZ12, SVIL, SYF2, SYNCRIP, SYNE2, SYNPO, TADA1, TADA2B, TADA3, TAF10, TAF12, TAF15, TAF1A, TAF1B, TAF1C, TAF1D, TAF2, TAF3, TAF4, TAF5, TAF5L, TAF6, TAF6L, TAF7, TAF8, TAF9B, TAGLN2, TARDBP, TARS2, TASOR, TASOR2, TBC1D10B, TBL3, TCERG1, TCF12, TCOF1, TCP1, TECR, TENM3, TENT4B, TEX10, TFAM, TFB2M, TFIP11, TFPT, TFRC, TGM1, TGM2, TGM3, THAP11, THAP12, THBS1, THRAP3, TIAL1, TIMM17A, TIMM44, TIMM50, TIMMDC1, TJP1, TJP2, TMA16, TMCO1, TMCO5A, TMEM126A, TMEM201, TMEM209, TMEM33, TMEM43, TMOD3, TMPO, TNPO1, TNS1, TOMM20, TOMM22, TOP1, TOP2A, TOP2B, TOPORS, TOR1AIP1, TOR4A, TPI1, TRA2A, TRA2B, TRAIP, TRAM1, TRIM26, TRIM27, TRIM28, TRIM33, TRIM41, TRIM56, TRIP12, TRIP13, TRMT10C, TRMT112, TRPM4, TRRAP, TSLIG3A, TSLIG3B, TSPAN10, TSPO, TSPYL1, TSPYL2, TTF1, TTF2, TTN, TUBA1A, TUBA1B, TUBA4A, TUBB, TUBB3, TUBB6, TUFM, TXN, U2AF1, U2AF2, U2SURP, UBAC2, UBAP2, UBAP2L, UBL5, UBN1, UBN2, UBR5, UBTF, UCHL5, UHRF1, UIMC1, UPF1, UQCC3, UQCRC2, UQCRQ, URB1, URB2, USP10, USP36, USP42, USP54, UTP11, UTP14A, UTP15, UTP18, UTP20, UTP23, UTP3, UTP4, UTRN, VANGL1, VANGL2, VCP, VDAC2, VDAC3, VEZF1, VIM, VIRMA, VPS52, VPS72, VRK2, VTI1B, WAPL, WDR12, WDR18, WDR3, WDR33, WDR36, WDR43, WDR46, WDR5, WDR74, WDR75, WDR82, WIZ, WTAP, XAB2, XAGE1A, XPC, XPO1, XRCC5, XRCC6, XRN2, YBX1, YBX3, YEATS4, YLPM1, YME1L1, YTHDF2, YY1, ZBED5, ZBTB1, ZBTB10, ZBTB11, ZBTB2, ZBTB20, ZBTB35, ZBTB40, ZBTB41, ZBTB7A, ZC3H11A, ZC3H13, ZC3H14, ZC3H18, ZC3H3, ZC3H4, ZC3H8, ZC3HAV1, ZCCHC10, ZCCHC17, ZCCHC7, ZCCHC8, ZCCHC9, ZFC3H1, ZFHX3, ZFP62, ZFP64, ZFR, ZKSCAN1, ZMAT2, ZMYM1, ZMYM2, ZMYM3, ZMYM4, ZMYND11, ZMYND8, ZNF106, ZNF143, ZNF146, ZNF148, ZNF185, ZNF200, ZNF207, ZNF217, ZNF22, ZNF24, ZNF281, ZNF292, ZNF318, ZNF326, ZNF346, ZNF384, ZNF451, ZNF462, ZNF512, ZNF512B, ZNF516, ZNF532, ZNF579, ZNF592, ZNF608, ZNF638, ZNF639, ZNF644, ZNF646, ZNF652, ZNF687, ZNF740, ZNF800, ZNF878

Column: mmc2.xlsx-Fig_S4B_right-Gene_names
Caption: were unknown as ADPr interactors, including ALYREF/THOC4 and SIRT6 (Figures 4B, S4A, and S4B; **Table S1**)  Table S1. MaxQuant output tables, related to Figures 4 and 5
Genes (1770): AAK1, AARS2, AATF, ABCA2, ABCC10, ABCD3, ABCE1, ABCF1, ABCF2, ABI1, ABLIM1, ACAT1, ACP1, ACSL3, ACTB, ACTG1, ACTL6A, ACTR1A, ACTR2, ACTR5, ACTR8, ADAR, ADD1, ADH7, ADNP, ADNP2, AEBP1, AFG2A, AFG2B, AFG3L2, AFTPH, AGFG1, AGK, AGPAT5, AGPS, AHCTF1, AHDC1, AHNAK, AHNAK2, AHSA1, AIFM1, AJUBA, AKAP1, AKAP13, AKAP17A, AKAP8, AKAP8L, AKAP9, ALB, ALDH1B1, ALG13, ALYREF, AMOTL1, AMOTL2, ANAPC1, ANKRD11, ANLN, AP1M1, AP1S1, AP2M1, AP3B1, AP3D1, AP3S1, APOOL, ARF4, ARF5, ARFGAP2, ARFGAP3, ARGLU1, ARHGEF2, ARHGEF40, ARID1A, ARID1B, ARID2, ARID4A, ARL1, ARL6IP4, ARMCX1, ARMCX2, ARVCF, ASH1L, ASPH, ASPM, ATAD1, ATAD2, ATAD2B, ATAD3A, ATAD3B, ATAD5, ATF6, ATP1A1, ATP2A2, ATP5F1A, ATP5F1B, ATP5F1C, ATP5ME, ATP5MK, ATP5PB, ATP5PD, ATP5PO, AUP1, AURKB, BABAM1, BAG2, BARD1, BAX, BAZ1A, BAZ1B, BAZ2A, BAZ2B, BBX, BCL11A, BCL11B, BCL7A, BCL7B, BCL7C, BCLAF1, BCOR, BCORL1, BEND3, BEND7, BLM, BMS1, BNC2, BOD1L1, BOP1, BPTF, BRCC3, BRD1, BRD7, BRD8, BRD9, BRIX1, BRK1, BRMS1, BRMS1L, BRPF1, BRPF3, BUB1B, BUD13, BUD31, C18orf21, C19orf47, C1QBP, C1orf226, C1orf35, C8orf33, CAAP1, CABIN1, CACTIN, CAD, CALD1, CALM1, CALU, CAPN2, CAPRIN1, CARM1, CASP8AP2, CAV1, CAVIN1, CAVIN2, CBFB, CBX2, CBX3, CBX4, CBX8, CCAR1, CCAR2, CCDC12, CCDC137, CCDC47, CCDC59, CCDC8, CCDC86, CCDC88A, CCDC9B, CCN1, CCN2, CCNT1, CCT3, CCT6A, CCT7, CCT8, CD2BP2, CD44, CDC16, CDC20, CDC27, CDC40, CDC42BPA, CDC42EP1, CDC42EP4, CDC42SE2, CDC45, CDC5L, CDC73, CDCA2, CDCA7L, CDCA8, CDIPT, CDK12, CDK13, CDK5RAP1, CDK9, CDKN2AIP, CDSN, CDYL, CEBPZ, CENPF, CENPV, CEP44, CEP89, CEP97, CEPT1, CGN, CHAF1B, CHAMP1, CHCHD3, CHCHD6, CHD1L, CHD2, CHD3, CHD4, CHD6, CHD7, CHD8, CHD9, CHEK1, CHERP, CHTF18, CHTOP, CIRBP, CIRSR, CIZ1, CKAP2, CLASRP, CLCN7, CLINT1, CLK1, CLN6, CLPTM1L, CLPX, CNBP, CNN1, CNN2, CNN3, CNOT12, CNOT2, CNOT3, COIL, COL5A1, COPA, COPB1, COPZ1, COQ8A, COQ8B, CORIN, COX20, COX7A2, CPSF1, CPSF3, CPSF4, CPSF7, CRNKL1, CRTAP, CRYAB, CSE1L, CSRP2, CTCF, CTNNA1, CTNNB1, CTNND1, CTPS1, CTTN, CWC15, CWC22, CWC25, CWF19L2, CXXC1, CYC1, DAP3, DARS1, DBN1, DCAF1, DCD, DCTN1, DCTN2, DCTN3, DDX1, DDX10, DDX17, DDX18, DDX20, DDX21, DDX23, DDX24, DDX27, DDX28, DDX31, DDX39A, DDX41, DDX42, DDX46, DDX47, DDX5, DDX50, DDX51, DDX52, DDX54, DDX55, DDX56, DEK, DERL1, DERL2, DHCR7, DHRS2, DHX15, DHX30, DHX33, DHX35, DHX37, DHX9, DIAPH1, DIDO1, DIMT1, DIS3, DKC1, DLG5, DLGAP5, DMAC2, DMAP1, DNAJA1, DNAJB11, DNAJB12, DNAJC19, DNAJC9, DNTTIP1, DNTTIP2, DOCK7, DOCK9, DPF2, DPM1, DPY30, DROSHA, DSC1, DSG1, DSG2, DSP, DST, DTX3L, DYNC1H1, DYNC1I2, DYNC1LI1, DYNC1LI2, DYRK1B, E2F6, E4F1, EARS2, EBNA1BP2, EBP, EDC4, EED, EEF1D, EEF1G, EEF2, EFTUD2, EGR1, EHBP1L1, EHD1, EHD4, EHMT1, EHMT2, EIF2AK2, EIF2B4, EIF2S1, EIF3B, EIF3D, EIF4A3, EIF4G1, EIF4G2, EIF5B, EIF6, ELL, ELOA, ELOVL1, ELOVL5, EMC4, EMD, ENY2, EP300, EP400, EPB41, EPB41L2, EPB41L3, EPB41L5, EPC1, EPC2, EPRS1, ERAL1, ERBIN, ERCC2, ERCC4, ERCC6L, ERH, ERLIN1, ESCO2, ESF1, ESS2, ESYT2, ETS1, EWSR1, EXO1, EXOC1, EXOC4, EXOSC10, EXOSC4, EZH2, EZHIP, FADS1, FADS2, FAM111B, FAM120A, FAM76B, FANCD2, FANCI, FAR1, FARP1, FARP2, FARSA, FARSB, FASN, FASTKD5, FBL, FBN2, FBXL6, FBXO11, FECH, FERMT2, FHL2, FIP1L1, FLG2, FLII, FLNC, FLOT1, FMNL3, FN1, FNBP4, FRMD4A, FRMD6, FRYL, FTSJ3, FUBP3, FUS, FXR1, FXR2, FYRD1, FYTTD1, G3BP1, G3BP2, GABPA, GADD45GIP1, GANAB, GAPDH, GATA4, GATAD2A, GATAD2B, GCDH, GCN1, GDAP1, GEMIN2, GEMIN4, GEMIN5, GFPT1, GFRA2, GIGYF2, GLE1, GLI2, GLI3, GLUD1, GLYR1, GNA12, GNAS, GNL2, GNL3, GNL3L, GOLGA2, GPAA1, GPATCH1, GPATCH4, GPATCH8, GPC1, GPC6, GPRASP2, GRSF1, GRWD1, GSN, GTF3C1, GTF3C2, GTF3C3, GTF3C4, GTF3C5, GTF3C6, GTPBP4, GZF1, H1-0, H1-1, H1-10, H1-2, H1-3, H1-4, H3-7, H3C1, H3C15, H4C1, HACL2, HADHA, HADHB, HASPIN, HAUS6, HCFC1, HDAC1, HDAC2, HDAC3, HEATR1, HELLS, HGS, HIGD1A, HIP1R, HIRA, HJURP, HLTF, HMGA1, HNRNPA0, HNRNPA1, HNRNPA2B1, HNRNPA3, HNRNPAB, HNRNPC, HNRNPD, HNRNPDL, HNRNPF, HNRNPH1, HNRNPH2, HNRNPH3, HNRNPK, HNRNPL, HNRNPM, HNRNPR, HNRNPU, HNRNPUL1, HP1BP3, HRNR, HSD17B12, HSP90AB1, HSPA1A, HSPA5, HSPA8, HSPA9, HSPB1, HSPD1, ICE1, IDH3A, IFRD2, IFT74, IGHMBP2, IK, ILF2, ILF3, ILK, IMMT, IMP3, IMP4, IMPDH2, INCENP, ING2, ING3, ING4, ING5, INIP, INO80, INO80D, INO80E, INTS1, INTS10, INTS12, INTS3, INTS4, INTS5, INTS7, INTS8, IPO7, IQGAP1, IQGAP3, IRS4, ISG20L2, ISY1, ITCH, ITPRID2, ITPRIP, ITSN2, JAK1, JUN, JUND, JUP, KANK2, KANSL1, KANSL2, KAT5, KAT7, KCNQ5, KDM1A, KDM2A, KDM5A, KDM5B, KHDRBS1, KHDRBS3, KHSRP, KIAA1217, KIAA1671, KIDINS220, KIF14, KIF18A, KIF18B, KIF20A, KIF20B, KIF23, KIF2A, KIF2C, KIF3B, KIF4A, KIFC1, KIRREL1, KLF13, KLF16, KLF5, KMT2A, KNOP1, KPLCE, KPNA4, KPNB1, KPRP, KRI1, KRR1, KRT1, KRT10, KRT14, KRT16, KRT17, KRT18, KRT19, KRT2, KRT3, KRT4, KRT5, KRT6B, KRT75, KRT78, KRT8, KRT80, KRT9, KTN1, L3MBTL2, LAD1, LARP1, LARP4, LARP7, LAS1L, LASP1, LATS1, LBR, LCOR, LENG8, LIMA1, LIMCH1, LIMD1, LIMD2, LIMS1, LLPH, LMF2, LMNA, LMNB1, LMNB2, LMO7, LRPPRC, LRRC41, LRRFIP2, LSG1, LSM14B, LSR, LTN1, LTV1, LUC7L, LUC7L2, LUC7L3, LUZP1, LYAR, MACF1, MAD1L1, MAGEA1, MAGEB2, MAGEC1, MAGED1, MAGED2, MAK16, MAP1B, MAP1S, MAP4, MAP4K4, MAP7D1, MATR3, MAX, MAZ, MBD3, MBNL1, MBOAT7, MCM10, MCM3AP, MCM4, MCM5, MCM6, MCM7, MCRS1, MCU, MDC1, MDN1, MEAF6, MED1, MED10, MED13, MED13L, MED14, MED16, MED19, MED21, MED23, MED26, MED31, MED4, MED6, MED7, MED9, MELK, MEN1, MEPCE, METTL13, MFAP1, MFF, MGA, MGST2, MGST3, MICAL2, MICAL3, MICU1, MIDEAS, MIS18BP1, MKI67, MKRN2, MLF2, MLH1, MLLT10, MMS19, MORF4L1, MORF4L2, MOV10, MPC2, MPHOSPH10, MPHOSPH8, MPRIP, MPV17, MRE11, MRFAP1, MRGBP, MRPL10, MRPL11, MRPL13, MRPL16, MRPL18, MRPL19, MRPL2, MRPL23, MRPL24, MRPL27, MRPL28, MRPL3, MRPL37, MRPL38, MRPL4, MRPL41, MRPL45, MRPL47, MRPL52, MRPL54, MRPL57, MRPL9, MRPS10, MRPS14, MRPS15, MRPS16, MRPS17, MRPS18B, MRPS2, MRPS21, MRPS22, MRPS23, MRPS25, MRPS26, MRPS27, MRPS28, MRPS31, MRPS34, MRPS35, MRPS5, MRPS7, MRPS9, MRTO4, MSANTD3, MSH2, MSH3, MSH6, MSL3, MT-CO2, MTA1, MTA2, MTCH1, MTCH2, MTDH, MTFR1, MTFR1L, MTG1, MTHFD1L, MTNAP1, MTPAP, MTREX, MYBBP1A, MYC, MYCBP2, MYEF2, MYH10, MYH14, MYH9, MYL6B, MYL9, MYO18A, MYO19, MYO1B, MYO1C, MYO1D, MYO1E, MYO5A, MYO5B, MYO6, NAA15, NAA35, NAA38, NAA40, NAF1, NAP1L1, NAT10, NBN, NCAPD2, NCAPD3, NCAPH, NCBP2, NCBP3, NCKAP1, NCLN, NCOA5, NCOR2, NDC1, NDUFA10, NDUFA12, NDUFA13, NDUFA5, NDUFA6, NDUFA7, NDUFA8, NDUFA9, NDUFB4, NDUFS1, NDUFS2, NDUFS3, NDUFS7, NDUFS8, NECAB2, NEFL, NEK7, NEMP1, NES, NEXN, NF1, NF2, NFIC, NFRKB, NFXL1, NFYC, NGDN, NHP2, NHSL3, NIFK, NIP7, NIPBL, NIPSNAP1, NKAP, NKAPD1, NKPD1, NKRF, NKTR, NOB1, NOC2L, NOC3L, NOC4L, NOL10, NOL11, NOL12, NOL6, NOL7, NOL8, NOL9, NOLC1, NOM1, NONO, NOP14, NOP16, NOP2, NOP53, NOP56, NOP58, NOS1AP, NPAT, NPM1, NPM3, NR2C1, NR2C2, NRDE2, NRF1, NSA2, NSD1, NSD2, NSD3, NSF, NSUN2, NT5DC2, NTPCR, NUCLEOLIN, NUFIP1, NUFIP2, NUMA1, NUMB, NUP107, NUP133, NUP153, NUP160, NUP188, NUP205, NUP214, NUP35, NUP42, NUP50, NUP54, NUP62, NUP85, NUP88, NUP93, NUP98, NVL, OCIAD2, ODAD4, OGT, OIP5, OPA1, ORC1, ORC3, ORC5, OSBPL3, OSBPL6, OSTC, OTUD4, OXA1L, P3H1, P3H4, P4HA1, P4HB, PABPC4, PABPN1, PAF1, PALM2AKAP2, PALS1, PARD3, PARD6G, PARL, PARP1, PARP12, PARP14, PARP9, PATZ1, PAXBP1, PBRM1, PCBP1, PCF11, PCGF6, PCID2, PCK2, PCM1, PCNA, PDCD11, PDCD7, PDLIM2, PDLIM4, PDLIM5, PDLIM7, PDS5A, PDS5B, PEAK1, PELP1, PES1, PEX3, PFKL, PFKP, PGAM5, PHB1, PHB2, PHC2, PHF10, PHF12, PHF20L1, PHF3, PHF6, PHF8, PHGDH, PHLDB2, PHLDB3, PHRF1, PIAS1, PICALM, PIGK, PIGT, PIK3C2A, PIK3R4, PINX1, PIP4K2A, PIP4K2C, PKM, PKP1, PKP2, PKP4, PLCD3, PLEC, PLEKHG3, PLK1, PLRG1, PNISR, PNN, PNO1, PNPLA6, POF1B, POGZ, POLA1, POLD1, POLDIP3, POLE, POLE2, POLR1A, POLR1B, POLR1C, POLR1D, POLR1E, POLR1G, POLR2A, POLR2B, POLR2C, POLRMT, POM121, POP1, POP4, PPAN, PPFIBP1, PPHLN1, PPIG, PPP1CA, PPP1CB, PPP1CC, PPP1R10, PPP1R12A, PPP1R13L, PPP1R18, PPP1R9A, PPP1R9B, PPRC1, PPT1, PRCC, PRDM10, PRDM2, PRDX1, PRKAR2A, PRKDC, PRMT1, PRP4K, PRPF19, PRPF3, PRPF31, PRPF38A, PRPF4, PRPF40A, PRPF6, PRPF8, PRR11, PRRC2A, PRRC2C, PRSS3, PSMC1, PSMC4, PSMC5, PSMC6, PSMD3, PTBP1, PTCD3, PTMS, PTPN1, PTPN13, PTPN14, PTPN2, PTX4, PUF60, PUM1, PUM3, PWP1, PYCR1, PYCR2, QKI, QRICH1, QSER1, RAB13, RAB18, RAB1A, RAB32, RAB34, RACGAP1, RACK1, RAD21, RAI14, RALY, RAN, RANBP2, RANGAP1, RAP2C, RARS1, RASAL2, RAVER1, RBBP4, RBBP6, RBBP7, RBCK1, RBM14, RBM15, RBM15B, RBM17, RBM19, RBM22, RBM25, RBM27, RBM28, RBM3, RBM33, RBM34, RBM39, RBM4B, RBM5, RBM6, RBM7, RBM8A, RBMX2, RCC1L, RCL1, RCN1, RCN2, RCN3, RCOR1, RCOR3, RECQL, RECQL4, REPIN1, REPS1, REST, REXO4, RFC1, RFC2, RFC3, RFC4, RFC5, RFX1, RHOBTB3, RHOF, RHOG, RHOT2, RICTOR, RIF1, RING1, RINT1, RIOX1, RLF, RMDN3, RMP64, RNF114, RNF138, RNF2, RNF220, RNGTT, RNPS1, RP9, RPF1, RPF2, RPL10, RPL10A, RPL11, RPL12, RPL13, RPL14, RPL15, RPL17, RPL18, RPL18A, RPL19, RPL21, RPL22, RPL22L1, RPL23, RPL23A, RPL24, RPL26L1, RPL27, RPL27A, RPL28, RPL29, RPL3, RPL30, RPL31, RPL32, RPL34, RPL35, RPL35A, RPL36, RPL36AL, RPL37A, RPL38, RPL4, RPL5, RPL6, RPL7, RPL7A, RPL7L1, RPL8, RPL9, RPLP1, RPLP2, RPN1, RPN2, RPP30, RPP38, RPRD2, RPS11, RPS13, RPS14, RPS15, RPS15A, RPS16, RPS18, RPS19, RPS19BP1, RPS2, RPS20, RPS23, RPS24, RPS25, RPS27, RPS27A, RPS27L, RPS3, RPS3A, RPS4X, RPS5, RPS6, RPS7, RPS8, RPS9, RRAS2, RRBP1, RREB1, RRP1, RRP12, RRP15, RRP1B, RRP36, RRP8, RRP9, RRS1, RSBN1, RSBN1L, RSL1D1, RSL24D1, RSRC1, RTCB, RTRAF, RUNX1, RUNX2, RUVBL1, RUVBL2, RYBP, S100A8, S100A9, SAFB, SAFB2, SAMHD1, SAP130, SAP18, SAP30, SART1, SCAF1, SCAF11, SCAMP3, SCFD1, SCOC, SCRIB, SDAD1, SDC2, SDC4, SDF2L1, SEC16A, SEC22B, SEC61B, SENP1, SENP3, SENP5, SERBP1, SERPINH1, SETD1A, SETD2, SETD5, SETX, SF1, SF3A1, SF3A2, SF3A3, SF3B1, SF3B2, SF3B6, SFPQ, SFXN1, SFXN3, SFXN4, SGO1, SGO2, SGPL1, SH3BP4, SIN3A, SIN3B, SINHCAF, SIPA1, SIPA1L1, SIRT6, SLC16A1, SLC1A5, SLC25A1, SLC25A11, SLC25A12, SLC25A13, SLC25A22, SLC25A3, SLC25A4, SLC25A5, SLC25A6, SLC2A1, SLC35E1, SLC39A7, SLC67A1, SLC7A5, SLTM, SLU7, SLX4, SLX9, SMARCA1, SMARCA2, SMARCA4, SMARCA5, SMARCAD1, SMARCB1, SMARCC1, SMARCC2, SMARCD1, SMARCD2, SMARCD3, SMARCE1, SMC1A, SMC2, SMC3, SMC4, SMN1, SMPD4, SNAPC1, SNRNP200, SNRNP40, SNRNP70, SNRPA1, SNRPB2, SNRPC, SNRPD1, SNRPD2, SNRPD3, SNRPE, SNRPF, SNTB2, SNW1, SNX6, SNX9, SOAT1, SON, SOX2, SP1, SP110, SP2, SP3, SP4, SPAG5, SPANXB1, SPATS2L, SPCS2, SPEN, SPOUT1, SPTAN1, SPTBN1, SPTLC1, SPTY2D1, SQOR, SQSTM1, SRCAP, SREK1, SREK1IP1, SRP14, SRP68, SRP72, SRPK2, SRRM1, SRRM2, SRSF1, SRSF10, SRSF11, SRSF3, SRSF4, SRSF5, SRSF6, SRSF7, SRSF9, SS18L1, SSR1, SSR3, SSR4, STAG2, STAT1, STAT3, STAU1, STAU2, STEEP1, STK3, STK4, STOM, STT3A, STT3B, SUCLA2, SUCLG2, SUDS3, SUGP2, SUN1, SUN2, SUPT20H, SUPT7L, SURF6, SUZ12, SVIL, SWI5, SYF2, SYNCRIP, SYNPO, TADA1, TADA2B, TADA3, TAF10, TAF12, TAF15, TAF1B, TAF1C, TAF1D, TAF3, TAF4, TAF5, TAF6, TAF6L, TAF7, TAF8, TAF9, TAGLN2, TARDBP, TARS2, TASOR, TASOR2, TBK1, TBL1XR1, TBL3, TCERG1, TCF12, TCOF1, TCP1, TECR, TENT4B, TEX10, TFAM, TFB2M, TFIP11, TFPT, TFRC, TGFB1I1, THAP11, THAP12, THBS1, THOC2, THRAP3, TIAL1, TIMM13, TIMM21, TIMM29, TIMM44, TIMM50, TIMMDC1, TJP1, TJP2, TMA16, TMCO1, TMED10, TMEM126A, TMEM201, TMEM209, TMEM33, TMEM41B, TMOD1, TMOD3, TMPO, TNPO1, TNRC18, TOMM20, TOMM22, TOMM7, TOP1, TOP2A, TOP2B, TOPORS, TOR1AIP1, TOX4, TP53BP1, TPM1, TPM2, TPM3, TPM4, TPR, TPX2, TRA2A, TRA2B, TRABD, TRAFD1, TRAIP, TRAM1, TRIM26, TRIM27, TRIM28, TRIM41, TRIM56, TRIOBP, TRIP12, TRIP6, TRMT10C, TRMT1L, TRRAP, TSHZ3, TSLIG3A, TSPO, TSPYL1, TSPYL2, TTC14, TTF1, TTF2, TTN, TUBA1A, TUBA1B, TUBA1C, TUBA4A, TUBB, TUBB2A, TUBB2B, TUBB3, TUBB4A, TUBB4B, TUBB6, TUBGCP2, TUBGCP3, TUFM, U2AF1, U2AF2, U2SURP, UACA, UBAP2, UBAP2L, UBN1, UBN2, UBTF, UCHL5, UHRF1, UIMC1, UNC50, UPF1, UQCRC2, UQCRQ, URB1, URB2, USP1, USP10, USP36, USP42, USP54, USP9X, UTP11, UTP14A, UTP15, UTP18, UTP20, UTP23, UTP3, UTP4, UTP6, UTRN, VANGL1, VANGL2, VCP, VDAC1, VDAC2, VDAC3, VEZF1, VIM, VIRMA, VPS16, VPS33B, VPS51, VPS52, VPS72, VRK2, WAPL, WDR12, WDR18, WDR3, WDR33, WDR36, WDR43, WDR46, WDR5, WDR74, WDR75, WDR82, WIZ, WTAP, WWP2, XAB2, XIRP2, XPO1, XPO5, XRCC3, XRCC6, XRN2, YBX1, YBX2, YBX3, YEATS4, YIPF5, YLPM1, YME1L1, YTHDC1, YTHDF1, YTHDF2, YTHDF3, YWHAZ, ZBED6, ZBTB1, ZBTB10, ZBTB11, ZBTB14, ZBTB2, ZBTB21, ZBTB24, ZBTB35, ZBTB41, ZBTB7A, ZC3H11A, ZC3H14, ZC3H18, ZC3H3, ZC3H4, ZC3H8, ZC3HAV1, ZCCHC10, ZCCHC17, ZCCHC4, ZCCHC7, ZCCHC8, ZCCHC9, ZDBF2, ZFAT, ZFC3H1, ZFHX3, ZFP1, ZFP62, ZFP64, ZFP91, ZFR, ZKSCAN8, ZMYM1, ZMYM2, ZMYM3, ZMYM4, ZMYND8, ZNF106, ZNF142, ZNF143, ZNF146, ZNF148, ZNF184, ZNF185, ZNF200, ZNF217, ZNF22, ZNF24, ZNF276, ZNF281, ZNF292, ZNF316, ZNF318, ZNF326, ZNF346, ZNF384, ZNF407, ZNF410, ZNF444, ZNF451, ZNF462, ZNF483, ZNF512, ZNF512B, ZNF516, ZNF532, ZNF574, ZNF579, ZNF592, ZNF598, ZNF629, ZNF638, ZNF639, ZNF644, ZNF646, ZNF652, ZNF668, ZNF687, ZNF711, ZNF768, ZNF8, ZNF800, ZSCAN25
